Source: Rummagene, which extracts columns of genes from supplementary tables. Genes are given as human symbols even where the study used another organism, and not in the table's order.

Genes (6): ABI2, ARMH3, HTT, PAPOLA, SCAF4, ZNF547
Column: tpj201083a.nxml--Gene
Caption: with 6-MP IC50. The results for probe sets with P-values <10−5 are presented in **Table 2**  Probe sets with P-value for main effects or interaction effects <10−5 from the multivariate genome-wide expression analysisC10orf76HDABI2EIF4EBP3 MASK-BP3ZNF547SFRS15—PAPOLA

Paper: PMC3084322
